Paper: PMC9885112
Source: Rummagene, which extracts columns of genes from supplementary tables. Genes are given as human symbols even where the study used another organism, and not in the table's order.

Column: Table_3.xlsx-Sheet1-Tag
Caption: 1.5-fold, p-value< 0.01, including 263 upregulated and 2131 downregulated genes ( Figure 2A , **Table S3**)  DEGs in TCGA  Click here for additional data file
Genes (1566): RAB33A, MAB21L2, DNAH5, ELK3, LPIN3, OSMR, GPR55, OR4C15, CXCL10, KCNK7, ATP2A3, CFAP221, C4A, BTNL2, ADAMTS3, PRPS2, EFEMP2, SLC13A5, WDR49, CACNG4, HOXB2, CYTIP, RAB11FIP1, FZD7, DMRT3, CIMAP3, CFH, BCAN, TCAF2, ITGB2, PCED1B, MINDY4, VAX2, ENO4, CER1, PENK, PALM3, CFAP161, CCDC175, TMEM71, ENPEP, SP140L, PAPPA2, HOXB8, HERC5, SKAP1, NNAT, KLHL14, DNAJC22, GAS2L3, KRT75, NKX2-5, CCKAR, VSIG8, PCDH15, G0S2, SERPINE1, P3H2, THBS1, RIN1, TMEM100, DNAAF6, SOCS2, FMOD, ADAMTS7, SERPINI2, NSUN7, ISLR, PI3, CBLN1, MCOLN3, IRAK2, SIX3, COL5A1, SHD, F13A1, CCR1, CLXN, TMEM184A, ANGPTL2, PTCHD1, CYP4F11, CGNL1, SERPING1, IDO1, OSBPL3, STOML3, MTNR1B, SMIM18, HGF, SCN7A, FLRT2, C3orf85, SLFN11, LTF, FBXO39, KIF16B, GPAT3, OSM, MYCN, LRRC15, NTNG1, ANXA2, TAFA3, ROPN1L, COL19A1, OTOS, S100A10, PLBD1, OR51E2, HAO1, CDCP1, GMPR, TRPM8, XCR1, RBM46, VDR, FKBP9, SPN, NRAP, CLDN1, C3orf52, SH3RF2, C8orf34, DUSP26, MNX1, CYP1B1, ERICH3, SPEF1, TNFRSF18, PLAT, RHOD, ULBP1, ACACB, LIPC, SCGB1D2, OLFML1, C5orf63, HOXA7, CXCL2, STEAP1, CFAP91, VILL, H2AC25, NMUR1, CD58, PLAGL1, HSPG2, SPON2, PYGM, BDKRB2, RARRES1, GALNT4, GYG2, OR51E1, GLIS1, C7, GUCA1A, ZNF99, ICAM1, F11, INHBA, CCR2, TCF23, TENM1, DPPA4, GUCY2C, IL13RA1, PTPN7, CBR1, PRKG1, SACK1G, AP1S3, PLEKHG4B, SULF1, EMP3, QNG1, CLIC6, UBD, APOBEC3G, ABCA13, PTPN22, HOXA2, SIDT1, PLEKHG1, AHR, KCNJ16, EN1, SAPCD2, ACOX2, MFAP4, COL27A1, LAMP3, SEL1L3, APOL1, RAB42, RSPH1, SPTLC3, EDDM3A, C6, COL20A1, AR, AIRE, MARVELD1, SIPA1L1, B3GNT8, RDM1, FAM114A1, DTHD1, LSP1, DBX2, ANO9, APCDD1L, OLR1, LIF, COL6A2, DIAPH3, SOCS1, PHEX, HLA-DRB1, FBLN1, DRC11, MDK, PTX3, DUSP5, SPEF2, ALOX5, CLEC17A, TEKT1, S100A11, CD93, C1S, LRRIQ1, FXYD6, NHSL3, MTARC2, LANCL3, USP43, ITGB3, ARHGAP6, PHLDA2, CNTNAP3B, OAS3, BTBD19, STK32B, TREM1, ANXA5, HOXB9, ALOX5AP, MEOX2, MR1, ZNF385D, MOXD1, FNDC11, CXCR6, GDF3, CARD19, SAMD3, HOXA5, PLAC8, ITGB5, EXPH5, NINL, HES6, TNFRSF11B, TEAD3, CGB2, SUSD5, COL8A2, KCNE4, CA3, APOB, KLHDC7B, SLCO5A1, ADCYAP1, RAET1L, SRPX, C10orf105, FLG, VGLL2, GBP7, AEBP1, IL7R, MPZL2, ACE, SLC6A11, CD69, PSRC1, JCHAIN, PTGFRN, LGALS1, TSLP, CASP8, ANTXR2, DUSP9, DAPP1, FZD6, MACC1, HLA-DQB2, MRC2, RIBC2, CRTAM, FBXO17, GZMH, FBLN7, ADAMTSL4, RASSF10, SIX6, P2RY10, PCSK1, GPR157, TIGIT, ADM2, ETV7, SRPX2, ASPN, FAM151A, IQUB, TMEM176B, PLCXD3, EID3, ITPRID1, PRF1, HOXB4, GASK1B, CNGA3, DNAH9, CNMD, PLEKHG6, PLA2G5, F2RL1, CLEC4F, HOATZ, OSR2, SP8, CD274, SEC24D, ANKEF1, MYL12A, CLUL1, SIT1, TBC1D1, HK2, PLP2, SEMA3E, REM1, PDGFD, GASK1A, CRB2, KCTD12, EVC2, LRRC61, CBLN3, GBA3, CEMIP, CCDC152, KLHL26, ZNF474, HLA-DRA, VWA3B, DDIT4L, ARHGAP40, SH2D4A, SERPINF1, TIMD4, ATOH8, RANBP17, NEU4, TEKT3, ADIG, PCSK2, FAM50B, CYBB, OR4C11, SOX3, RASEF, TMEM61, RASSF9, TGM5, CIBAR2, C8orf88, ARSF, PHKG1, PIK3CG, SWAP70, GSAP, MUC3A, POU2AF3, GAS2L2, TOM1L1, P2RX1, CDK15, SLC16A3, PDE3A, TLR3, CLEC5A, AQP2, SAMD9L, TLR2, DSCAML1, MAOB, TLR1, APELA, RGS22, TNFRSF19, BGN, TRIM67, WNT7B, CHI3L2, FSHB, HLA-DOA, FLNC, FBLN2, HOXA1, MMP19, SPATS1, SLC2A9, PSD4, PTPN14, SLC16A4, PTPN3, FAM222A, DMRTA2, KCNU1, GPR84, GNG12, VSX1, PNPLA4, CCR5, F2RL2, GDNF, FAM81B, CDRT4, SLC12A7, DES, CACNG2, ZBP1, KCNE5, ELFN2, PGCKA1, EPSTI1, HOXC10, NNMT, CDHR1, GBP5, SEC14L3, ENTPD3, LRRC18, HDHD3, IL15, FPR2, ACCS, ZNF676, POSTN, PYROXD2, TRIM36, FOSL1, PTCHD4, ITGBL1, CLEC7A, RFX8, CACNG5, KHNYN, FAM180B, S1PR3, FHIP1A, CHST2, CSDC2, RNF128, IBSP, PODNL1, CXCR4, TCF24, MEDAG, ZMYND12, HOXD13, GRAP2, MLC1, DENND2D, SLC7A11, COL1A1, ZNF683, COL14A1, EMILIN2, TUBA1C, DHH, ITGA7, RGS8, CRABP1, OTX2, SLAMF6, SALL4, CTHRC1, CCDC122, SCN9A, WWTR1, MAMDC2, FGFR3, ATF7IP2, PRICKLE3, TNR, LAMC1, NME8, ULBP3, CHST6, KYNU, HEATR4, IFI30, CFAP61, VCAM1, FGF1, FAM216B, ADGB, CHL1, MYOF, DLL1, SLFN12, TNFRSF1A, HOXD12, GNA14, GALM, PKIB, HELB, CCDC170, EMB, CD5, CP, TFCP2L1, ANO7, SLC10A4, CXCL14, PIK3R6, CPXCR1, CMYA5, XK, LOXL4, TMTC2, SPAG1, HACD4, AMPD1, CD300LB, HTR1D, LITAF, RAB38, ITGAL, COL1A2, SPP1, TSTD1, FGL1, FGF10, CLCNKB, FAM110B, IL2RA, GABRA2, CASP1, HORMAD2, SLC43A3, P2RY6, PDLIM1, NUP62CL, B3GNT5, CABCOCO1, STPG1, LAMC3, TSHR, S100A16, ARMC3, ESM1, WT1, SLC17A9, EFHC2, C7orf57, CNN1, ARHGAP20, BCAT1, NR1I2, TFAP2C, HLA-DQA1, ADAM12, PLEKHA4, SERPINA3, DPEP1, OLIG2, IL1A, ADGRE1, CFI, IL13RA2, PPP1R36, CPNE8, CGAS, RNASE3, DLEC1, INPP4B, MCUB, PCOLCE, ACTC1, TNFRSF11A, ABCA10, HSPB6, PLAAT5, FUCA2, SCIN, FNDC7, FIBIN, TP63, C3, PRND, TRPM3, SLAMF1, FAM110C, TRAF3IP3, C1QL1, HSPA6, MXRA5, SAA2, CFHR5, ELOVL2, RAMP3, OR2J2, HMGA2, EMP1, AQP5, PRR32, GPR141, TLX1, TFPI2, VAV3, RUNX2, TTC23L, PDLIM3, PTGER2, KMO, FXYD2, CFAP99, RBM47, DLL3, PTGS1, RUBCNL, RGR, PKHD1L1, CES1, HS6ST3, BANK1, ITGA4, SMOC1, TENM3, ABCB11, DENND2A, GSTM5, PODN, TNNT1, GBP3, TGIF1, MAP1LC3C, MDFIC, ALDH1A3, GPX8, PIPOX, ACY3, UPK2, OLIG1, MYOZ3, PLA2G2C, EYA2, ADA2, IL2RB, HOXD10, SCAND3, IGLL5, JHY, HLA-DRB5, GJB6, ARL4C, GPR31, MGP, HOPX, MSN, P2RY2, PINLYP, EPHX3, TCEA3, CD101, HOXA6, COL5A2, MYO3A, SPRY2, ANGPT1, LRIT2, HES7, FGFRL1, HOXA9, EGFL6, C5AR1, RCAN3, RGS14, CA9, EPHA5, ITK, ZNF518B, ZC3HAV1L, MEGF10, TRIM5, PCDHGA9, C16orf89, AFP, CATIP, FSIP1, CPA1, LATS2, RBM24, CCDC190, ANGPTL1, DCLK3, SAMD15, SDC2, SHROOM3, ITIH2, MYBPH, ITIH1, VGLL3, TMPRSS3, LCK, LTBP2, SPANXN2, WNT4, INA, THBD, TMEM238L, SOX5, LGALS3, FAS, ROR1, CIMIP2C, APOBEC3F, OGN, NMNAT3, CLDN23, MMP14, GLRA3, SEC14L6, MTTP, BATF, KRT18, APOL6, SLC16A12, EFNA5, SLC9C2, SLC34A2, TGFB2, CYP4F3, NPNT, ANKRD22, TPRG1, MMRN1, ANKRD66, C6orf15, SYNPO2L, FGL2, AZGP1, TEX26, COL6A3, ATP8B1, EFNB2, DKK2, CFAP77, PABPC4L, DCTD, MMP1, IL7, CIMAP1C, KIAA2012, GPR37, CHRNA1, CYB561, TENT5A, CAPSL, VIM, C1R, RIPOR3, DAPL1, TMEM74, TNFRSF10C, FFAR4, KCNMB1, LOC102725191, RHBDF1, PLA2G2D, MROH7, DNAH11, OR11A1, ALX1, BNC2, COLEC12, CCR4, SPRY4, PTCH1, MAN1C1, CHI3L1, IGFN1, OPLAH, LRRC17, ECM2, SIX2, ARSI, MYO1G, GALNT9, BEST3, DKKL1, DSC3, BMAL2, PPIC, SKOR2, GGACT, IGSF3, H4C16, CLEC18B, CFAP43, PARP15, HLA-DPB1, ECEL1, GJB2, PPP1R1C, STEAP3, RUNX1, CCL5, COL4A2, GPX3, STRA6, DNAI4, CNTN5, ZNF488, AREG, TYMP, APOL4, PDE7B, SH2D1A, TRIP6, CD79B, MYO5C, TMPRSS7, OASL, XG, COL8A1, GCSAM, GDPD2, ERP27, RARRES2, IGF2BP2, NEK6, LRRC2, ITGB7, ICOS, IQGAP1, CAVIN1, FASLG, PHACTR2, MMP11, HYDIN, NEUROD4, LRIG3, IL1RN, CYP4F2, CHAC1, SRY, COL24A1, GFRA1, SLC26A4, CCDC182, ADAMTS20, PLPPR1, FMO2, CD3D, FERD3L, GPR3, LAMB1, EPCIP, TCF7, CRISPLD1, CHRM3, MYD88, LDLRAD2, TIMP1, MICA, ALPK3, TENM2, LOX, TNFAIP6, ZNF860, NCMAP, PTPRC, CADPS2, NFKBIZ, ZNF560, CD180, GPR174, EPHB1, GPR17, P4HA2, TRAT1, CD6, GCOM1, GPR171, PDCD1LG2, ENPP1, SAA1, BEST4, CPZ, TMEM221, ANKUB1, CARMIL1, VNN2, ATG9B, KCNK5, PDCD1, IL2RG, FCGR3A, CD7, NIBAN1, MCC, FILIP1L, TDO2, ITGA2, VWA3A, CCDC198, ST8SIA3, PLSCR1, HVCN1, GALNT3, TMEM52B, FAP, GDF15, RCOR2, BLACAT1, RIOX1, HSH2D, SLC25A45, STAC, PIWIL4, KIAA0040, GLIS3, SLC44A3, ASB5, G6PC2, ZC2HC1C, CMKLR2, CFAP45, CEACAM16, CPED1, PAX3, EFEMP1, CNR1, KLRC3, RASGRP1, DSG2, NRK, DPYD, LAMA4, SLC2A10, LGR6, MYL7, ALDH3A1, LPAR3, SERPINA1, SHOX2, DAW1, TRIM6, CCNA1, CCL2, SLC25A24, RASL12, COL3A1, RTP5, FREM2, ROR2, PLCH1, PYGL, B3GNT7, LUM, SULT1C2, CMTM5, GATM, RSAD2, JPH3, VWDE, ZIC5, UBASH3A, PRAC2, RGS6, SLC11A1, TTC12, CXCR3, LAMA1, ACADL, MACROH2A2, RBP1, TEX15, PYHIN1, LYZ, CXCL6, HFE, FREM1, COL22A1, HOXC11, MORN3, EMILIN3, CFAP57, MSR1, ISL1, CISH, SCRT1, CLDN10, PHETA2, COL5A3, UMODL1, SLC47A2, HGD, SLC25A20, ZDHHC22, CD247, XKR8, CSTA, LRAT, NPY2R, MMP9, OAS1, MYT1, CHODL, ADM, NDST4, DSCAM, SERPINH1, TNFAIP8, ABCC3, ZDHHC1, HOXC9, NPPA, CWH43, FAM181A, CD248, SP100, COL4A6, FOXA2, TTC22, ARSL, ZDBF2, CUX2, TLR8, CDH15, SOCS3, OR4N2, C6orf141, IFI44L, DERL3, LRRC55, UNC5D, PAK5, SFRP4, SPATA18, CHRNA9, ACTR3C, CELSR1, ARSJ, SCRT2, MT1A, HSPB7, ELF5, ANKK1, WNT16, RGN, UBQLNL, EVC, BMP5, GALNT5, IL5RA, PNLIPRP3, STARD4, SNTB1, GPR39, SLC25A21, LRRC43, DYNLT3, HMX1, FCGR2B, CHRNA6, SOD3, SLIT1, DMC1, GDAP1L1, CD28, TENT5B, NOG, EYA4, CDC50B, SHISA7, CD3E, S100A4, CD48, HOXB13, PRRX2, RHOH, MAP3K19, S100A5, ADGRD2, TGFBI, OCIAD2, IGSF10, HOXC6, CCDC194, APLNR, GPRC5A, CD8A, PTGS2, CA2, SERPINA5, MFAP5, TRPC5OS, ACTL6B, P2RY1, CRTAC1, KCNE3, GPR132, LYPD6, IGF2BP3, FBLN5, ADAM33, LRRC9, IL4I1, SYNC, MEGF11, TBX18, HTRA4, CPA4, FEZF1, POU3F1, BPIFB4, AMER3, BACE2, CXCL11, CPNE4, HRH2, IRX2, RETN, CASP5, DEFB124, LAMP5, DNAAF3, ZCCHC12, C1RL, H2BC9, ACTN1, PCDHB1, CD52, IGF2, MYZAP, MMP13, CFAP300, CIITA, HAMP, SNX10, UBXN10, HDC, TRIM22, GPR183, ADAMTS18, MX1, LAMA2, KLRC2, CACNA1S, H3C6, GBP6, TAGLN2, ZAP70, MAB21L1, GRB14, SIX1, VASN, CARD16, TULP1, DACT1, RAB32, TNC, TMT1B, CFAP92, IFIH1, SYTL1, SDC4, GLI1, CRISP2, CXCL5, PHF11, DRC1, CLRN1, CIMIP5, COL21A1, PRLHR, DRC7, HRH1, RGS16, DHRS2, ASB2, GJA1, SLC35F4, RSPH4A, SH2D2A, AK4, CD109, C4B, YAP1, SELP, CD44, AQP4, IFNLR1, MAP3K21, SLC6A9, DPP4, ESPNL, BANF2, DMRT1, CEP112, WIPF3, COL9A3, BLM, HPD, NOX4, ALPK1, KLHL4, PLAU, CHGA, HOXC13, F3, RPL39L, MET, NPTX2, CD8B, TRIM34, ZNF804A, ZNF831, TMEM200A, CD2, SIMC1, APOH, FSTL1, OPTC, CASP4, LCTL, BHLHA15, SSTR5, IFITM10, ABCD2, PDLIM4, CDC42BPG, GULP1, POGLUT3, SLFN12L, METTL24, SLC7A10, EVX1, ARL9, SFRP2, CFAP299, SLC16A11, PPM1J, CXCL9, SCML4, ARMC2, LIPG, CFAP54, MYCBPAP, TOX3, ABCC9, RAC2, E2F7, HOXD11, DCX, OTOR, ATCAY, DMBX1, TPBG, UPK3A, EFCAB12, TMEM150C, KLF17, IGFBP2, BDNF, PLXDC2, CAPG, S100A14, OLFML2A, SLAMF7, CD24, PLAUR, MDGA2, TRIM61, DCSTAMP, TACR1, ITGB4, XKR7, CFAP107, ANKRD45, HOXA4, EDA2R, FZD1, NOX3, CYP27A1, OR4A16, TLL1, NWD1, HP, ADGRG7, PDPN, IL10, ZDHHC23, WDR38, SHISA6, PLA2R1, ELF4, PLEK2, HOXC8, SYNPO, CD302, ACSS3, CD300E, TMEM114, HEBP1, OAS2, PARP12, GPR65, EPHA7, SPATA3, IGSF1, VSTM1, RAB36, SKAP2, CFAP47, IKZF3, TNFSF14, GZMK, MAP3K7CL, FABP7, KRT7, LGI4, GMNC, DEPDC1, CFAP90, TSHZ2, SLC1A6, FCRL3, MFAP2, GPR139, TNFSF15, SLC35G2, HTRA3, ARHGAP18, GPNMB, MX2, IL6, OLFML3, S100A9, RBPMS, CCN4, IGDCC4, TXLNB, IL20RA, TRMT9B, RYR3, TMEM154, SERPIND1, XAF1, PCSK9, COL12A1, OTP, JAK3, KDELR3, TNFSF8, SLC39A12, CDH6, GALNT13, C10orf67, PCDHGB1, PRR29, HEPH, C6orf132, CLIC1, CFAP144, SSH3, H3C8, DYNLT5, AQP9, ADAMTS1, KLF5, KLHDC7A, PAX1, RAB34, ARAP3, SCNN1B, AK7, NDNF, ACAA2, KNCN, ADAMTSL1, APOBEC3C, ABCB5, BMP2, LOXL1, COL4A1, HPDL, CHAD, CCDC8, ADAMTS9, FABP5, CFAP73, PPDPFL, CPQ, TIFA, CERKL, CD3G, JPH1, LTBP1, CSMD3, SPATA6, TMEFF2, ST6GALNAC2, ACKR4, AMIGO2, COL13A1, PPL, PIRT, SELE, APOBEC3D, SPINT1, CYP2C8, C5orf46, GBP1, SPHKAP, PLA2G2A, MYOCD, KRT80, RDH10, ACOT11, CD244, MBNL3, FCGBP, CD40LG, RNF175, DIRAS3, GATA3, PAMR1, SNX22, PCDHGC5, FPR1, AGR3, DCAF12L2, KCNG1, FHAD1, CST7, CPXM2, GRIK1, FNDC1, FRRS1, DNAI3, GZMA, NSG2, FN1, CST6, ACOT12, PLA2G3, MARCO, KLRC4, SP5, HES5, STC1, NKAIN1, MCTP2, ACTG2, COL15A1, HOXB3, TSPAN18, RNASE2, CCDC89, ZAR1, TMEM176A, LRGUK, CRYAB, SOX8, HOXA3, PTGER4, GAPT, SPRY1, HOXB7, ECRG4, ARSD, FERMT1, ANXA1, SLC9C1, ECHDC2, SPAG17, DYNLT4, BHLHE40, GCK, CFAP100, SPATA17, CLEC4C, GCH1, CFAP206, MOCOS, SVOPL, FOXJ1, NIPAL2, ASIC4, CTF1, ITGA5, HS3ST3B1, TRANK1, SH2D7, VIPR2, GSX2, LRRC36, CBLN4, RDH5, HOXB5, ABCA5, GRAMD1C, CHRNA4, CLEC12A, AHNAK2, OTX1, EOMES, USP53, CRYBG1, OSBPL10, CATSPERB, RBP3, GPC5, LY9, C1orf87, TNFRSF12A, TUBB6, ACP3, TSPAN2, CCL20, BATF3, PLOD2, NELL2, ZNF648, LGI1, INMT, BTBD17, TACSTD2, CCN1, SPAG4, CCDC60, DDR2, LPO, TC2N, PDGFRL, LMNTD1, SIRPG, FUT3, SEMA3A, LAX1, SCN3A, AOX1, ESX1, DCDC2, CD96, TRABD2B
